Paper: PMC10063665 (part 8 of 9)
Gene lists read by software from the paper's tables and supplementary files (Rummagene). Names were converted to human gene symbols, whatever the organism studied; row order is not kept.

Column: 42003_2023_4683_MOESM7_ESM.xls-17-ID
Caption: for those involved in neurodevelopment and neurodevelopmental and neurological disease (Fig. 1f, Supplementary Data **4**)  Supplementary Data 4
Genes (1112): AANAT, AARSD1, AATF, ABCA10, ABCA5, ABCA6, ABCA8, ABCA9, ABCC3, ABHD15, ABI3, ABR, ACACA, ACADVL, ACAP1, ACBD4, ACE, ACLY, ACOX1, ACSF2, ACTG1, ADAM11, ADAP2, ADORA2B, ADPRM, AFMID, AIPL1, AKAP1, AKAP10, ALDH3A1, ALDH3A2, ALDOC, ALKBH5, ALOX12, ALOX12B, ALOX15, ALOX15B, ALOXE3, ALYREF, AMZ2, ANAPC11, ANKFN1, ANKFY1, ANKRD13B, ANKRD40, ANKRD40CL, AOC2, AOC3, AP2B1, APOH, APPBP2, ARHGAP23, ARHGAP27, ARHGAP44, ARHGDIA, ARHGEF15, ARL16, ARL17A, ARL17B, ARL4D, ARL5C, ARMC7, ARRB2, ARSG, ASB16, ASGR1, ASGR2, ASIC2, ASPA, ASPSCR1, ATAD5, ATP1B2, ATP2A3, ATP5MC1, ATP5PD, ATP6V0A1, ATPAF2, ATXN7L3, AURKB, AXIN2, B4GALNT2, B9D1, BAHCC1, BAIAP2, BCAS3, BCL6B, BECN1, BHLHA9, BIRC5, BLMH, BLTP2, BORCS6, BPTF, BRCA1, BRIP1, BTBD17, C17orf100, C17orf107, C17orf58, C17orf67, C17orf75, C17orf78, C1QBP, C1QL1, C1QTNF1, CA10, CA4, CACNA1G, CACNB1, CACNG1, CACNG4, CACNG5, CALCOCO2, CAMKK1, CAMTA2, CANT1, CARD14, CASC3, CASKIN2, CAVIN1, CBX1, CBX2, CBX4, CBX8, CCDC137, CCDC144A, CCDC200, CCDC40, CCDC42, CCDC43, CCDC47, CCDC57, CCL1, CCL11, CCL13, CCL14, CCL15, CCL16, CCL18, CCL2, CCL23, CCL3, CCL3L1, CCL3L3, CCL4, CCL4L2, CCL5, CCL7, CCL8, CCR10, CCR7, CCT6B, CD300A, CD300C, CD300E, CD300LB, CD300LD, CD300LF, CD300LG, CD68, CD7, CD79B, CDC27, CDC42EP4, CDC6, CDK12, CDK3, CDK5R1, CDK5RAP3, CDR2L, CDRT15, CDRT15L2, CDRT4, CENPV, CEP112, CEP95, CFAP52, CFAP97D1, CHAD, CHCT1, CHD3, CHMP6, CHRNB1, CHRNE, CISD3, CLDN7, CLEC10A, CLTC, CLUH, CNP, CNTD1, CNTNAP1, CNTROB, COA3, COASY, COG1, COIL, COL1A1, COPRS, COPS3, COPZ2, CORO6, COX10, COX11, CPD, CPSF4L, CRHR1, CRK, CRLF3, CRYBA1, CSF3, CSH1, CSH2, CSHL1, CSNK1D, CTC1, CTDNEP1, CTNS, CUEDC1, CWC25, CXCL16, CYB561, CYB5D1, CYB5D2, CYBC1, CYGB, CYTH1, DBF4B, DCAF7, DCAKD, DCXR, DDX42, DDX5, DDX52, DERL2, DGKE, DHRS11, DHRS13, DHRS7B, DHRS7C, DHX33, DHX40, DHX58, DHX8, DLG4, DLX3, DLX4, DNAAF19, DNAH17, DNAH2, DNAH9, DNAI2, DNAJC7, DOC2B, DPH1, DRC3, DRG2, DUS1L, DUSP14, DUSP3, DVL2, DYNLL2, EFCAB13, EFCAB3, EFCAB5, EFNB3, EFTUD2, EIF1, EIF4A3, EIF5A, ELAC2, ELP5, EMC6, EME1, ENDOV, ENGASE, ENO3, ENPP7, EPN2, EPN3, EPOP, EPX, ERAL1, ERBB2, ERLN, ERN1, ETV4, EVI2A, EVI2B, EVPL, EVPLL, EXOC7, EZH1, FAAP100, FADS6, FAM117A, FAM171A2, FAM187A, FAM20A, FAM222B, FASN, FBF1, FBXL20, FBXO39, FBXO47, FBXW10, FBXW10B, FDXR, FGF11, FKBP10, FLCN, FLII, FLOT2, FMNL1, FN3K, FN3KRP, FNDC8, FOXJ1, FOXK2, FOXN1, FOXO3B, FSCN2, FTSJ3, FXR2, FZD2, G6PC1, G6PC3, GAA, GABARAP, GALK1, GALR2, GAS2L2, GAS7, GAST, GCGR, GDPD1, GEMIN4, GFAP, GGA3, GGNBP2, GGT6, GH1, GH2, GHDC, GID4, GIP, GIT1, GJC1, GJD3, GLOD4, GLP2R, GLTPD2, GNA13, GNGT2, GOSR1, GOSR2, GP1BA, GPATCH8, GPR142, GPR179, GPRC5C, GPS1, GPS2, GRAP, GRAPL, GRB2, GRB7, GRIN2C, GRN, GSDMA, GSDMB, GUCY2D, H3-3B, HAP1, HASPIN, HCRT, HDAC5, HEATR6, HEATR9, HELZ, HES7, HEXD, HEXIM1, HEXIM2, HGS, HIC1, HID1, HIGD1B, HLF, HNF1B, HOXB1, HOXB13, HOXB2, HOXB3, HOXB4, HOXB5, HOXB6, HOXB7, HOXB8, HOXB9, HROB, HS3ST3A1, HS3ST3B1, HSD17B1, HSF5, HSPB9, ICAM2, IFI35, IFT20, IGF2BP1, IGFBP4, IKZF3, IL40, INCA1, INPP5K, INTS2, ITGA2B, ITGA3, ITGAE, ITGB3, ITGB4, JMJD6, JPT1, JUP, KANSL1, KAT2A, KAT7, KCNAB3, KCNH4, KCNH6, KCNJ12, KCNJ16, KCNJ2, KCTD11, KCTD2, KDM6B, KIAA0753, KIF18B, KIF19, KIF1C, KIF2B, KLHL10, KLHL11, KPNA2, KPNB1, KRABD2, KRT10, KRT12, KRT13, KRT14, KRT15, KRT16, KRT17, KRT19, KRT20, KRT222, KRT23, KRT24, KRT25, KRT26, KRT27, KRT28, KRT31, KRT32, KRT33A, KRT33B, KRT34, KRT35, KRT36, KRT37, KRT38, KRT39, KRT40, KRT9, KRTAP1-1, KRTAP1-3, KRTAP1-4, KRTAP1-5, KRTAP16-1, KRTAP17-1, KRTAP2-1, KRTAP2-2, KRTAP2-3, KRTAP2-4, KRTAP29-1, KRTAP3-1, KRTAP3-2, KRTAP3-3, KRTAP4-1, KRTAP4-11, KRTAP4-12, KRTAP4-2, KRTAP4-3, KRTAP4-4, KRTAP4-5, KRTAP4-6, KRTAP4-7, KRTAP4-8, KRTAP4-9, KRTAP9-1, KRTAP9-2, KRTAP9-3, KRTAP9-4, KRTAP9-6, KRTAP9-7, KRTAP9-8, KRTAP9-9, KSR1, LASP1, LASP1NB, LGALS3BP, LGALS9, LGALS9B, LGALS9C, LHX1, LIAT1, LIG3, LIMD2, LLGL1, LLGL2, LMTK1, LOC728392, LPO, LRRC37A, LRRC37A2, LRRC37A3, LRRC37B, LRRC3C, LRRC45, LRRC46, LRRC59, LRRC75A, LSM12, LUC7L3, LYRM9, LYZL6, MAFG, MAP2K3, MAP2K4, MAP2K6, MAP3K14, MAP3K3, MAPK7, MAPT, MBTD1, MCRIP1, MED1, MED11, MED13, MED24, MED31, MED9, MEIOC, MEOX1, METRNL, METTL16, METTL23, METTL2A, MFAP4, MFSD11, MFSD6L, MGAT5B, MIEF2, MIEN1, MIF4GD, MILR1, MINK1, MIS12, MKS1, MLLT6, MLX, MMD, MMP28, MNT, MPDU1, MPO, MPP2, MPP3, MPRIP, MRC2, MRM1, MRM3, MRPL10, MRPL12, MRPL27, MRPL38, MRPL45, MRPL58, MRPS23, MRPS7, MSI2, MSL1, MTMR4, MTNAP1, MXRA7, MYADML2, MYBBP1A, MYCBPAP, MYH1, MYH10, MYH13, MYH2, MYH3, MYH4, MYH8, MYL4, MYO15A, MYO15B, MYO18A, MYO19, MYO1C, MYO1D, MYOCD, NAA38, NACA2, NAGLU, NAGS, NARF, NAT9, NATD1, NBR1, NCBP3, NCOR1, NDEL1, NDUFAF8, NEK8, NEURL4, NEUROD2, NF1, NFE2L1, NGFR, NHERF1, NKIRAS2, NLE1, NLGN2, NLK, NLRP1, NME1, NME1-NME2, NME2, NMT1, NOG, NOL11, NOS2, NOTUM, NPB, NPEPPS, NPLOC4, NPTX1, NR1D1, NSF, NSRP1, NT5C, NT5C3B, NT5M, NTN1, NUFIP2, NUP85, NUP88, NXN, NXPH3, ODAD4, ODF4, OGFOD3, OMG, OR1A1, OR1A2, OR1D2, OR1D4, OR1D5, OR1E1, OR1E2, OR1G1, OR3A1, OR3A2, OR3A3, OR4D1, OR4D2, ORMDL3, OSBPL7, OTOP2, OTOP3, OVCA2, OXLD1, P2RX1, P2RX5, P3H4, P4HB, PAFAH1B1, PCGF2, PCTP, PCYT2, PDE6G, PDK2, PECAM1, PELP1, PEMT, PER1, PEX12, PFAS, PFN1, PGAP3, PGBDF, PGS1, PHB1, PHF12, PHF23, PHOSPHO1, PIGL, PIGS, PIGW, PIK3R5, PIK3R6, PIMREG, PIP4K2B, PIPOX, PIRT, PITPNA, PITPNC1, PITPNM3, PLCD3, PLD2, PLD6, PLEKHH3, PLEKHM1, PLSCR3, PLXDC1, PMP22, PNMT, PNPO, POLDIP2, POLG2, POLR2A, PPM1D, PPM1E, PPP1R1B, PPP1R27, PPP1R9B, PPY, PRAC1, PRAC2, PRCD, PRKAR1A, PRKCA, PROCA1, PRPF8, PRPSAP1, PRPSAP2, PRR11, PRR15L, PRR29, PSMB3, PSMB6, PSMC3IP, PSMC5, PSMD11, PSMD12, PSMD3, PSME3, PTGES3L, PTGES3L-AARSD1, PTRH2, PVALEF, PYCR1, PYY, QRICH2, QTGAL, RAB11FIP4, RAB34, RAB37, RAB40B, RAB5C, RABEP1, RAC3, RAD51C, RAD51D, RAI1, RAMP2, RANGRF, RAP1GAP2, RAPGEFL1, RARA, RASD1, RASL10B, RBFOX3, RCVRN, RDM1, RECQL5, RETREG3, RFFL, RFLNB, RFNG, RGS9, RHBDF2, RHBDL3, RHOT1, RILP, RND2, RNF112, RNF135, RNF157, RNF167, RNF213, RNF222, RNF43, RNFT1, RPA1, RPAIN, RPH3AL, RPL19, RPL23, RPL23A, RPL26, RPL27, RPL38, RPRML, RPS6KB1, RPTOR, RSAD1, RSKR, RTN4RL1, RUNDC1, RUNDC3A, SACK1G, SAMD14, SAP30BP, SARM1, SAT2, SCARF1, SCIMP, SCN4A, SCO1, SCPEP1, SCRN2, SDF2, SDK2, SEBOX, SEC14L1, SECTM1, SENP3, SEPTIN4, SERPINF1, SERPINF2, SEZ6, SGCA, SGSH, SGSM2, SHBG, SHISA6, SHMT1, SHPK, SIRT7, SKA2, SKAP1, SLC13A2, SLC13A5, SLC16A11, SLC16A13, SLC16A3, SLC16A5, SLC16A6, SLC25A10, SLC25A11, SLC25A19, SLC25A35, SLC25A39, SLC26A11, SLC2A4, SLC35B1, SLC35G3, SLC35G6, SLC38A10, SLC38A12, SLC39A11, SLC43A2, SLC46A1, SLC47A1, SLC47A2, SLC4A1, SLC52A1, SLC5A10, SLC6A4, SLFN11, SLFN12, SLFN12L, SLFN13, SLFN14, SLFN5, SMARCD2, SMARCE1, SMCR8, SMG6, SMG8, SMIM5, SMTNL2, SMURF2, SMYD4, SNF8, SNX11, SOCS3, SOCS7, SOST, SOX15, SOX9, SP2, SP6, SPACA3, SPAG5, SPAG7, SPAG9, SPATA20, SPATA22, SPATA32, SPDYE4, SPECC1, SPEM1, SPEM2, SPHK1, SPMAP1, SPNS2, SPNS3, SPOP, SPPL2C, SRCIN1, SREBF1, SRP68, SRR, SRSF1, SRSF2, SSH2, SSTR2, ST6GALNAC1, ST6GALNAC2, STAC2, STARD3, STAT3, STAT5A, STAT5B, STH, STRADA, STX8, STXBP4, SUMO2, SUPT4H1, SUPT6H, SUZ12, SYNGR2, SYNRG, TAC4, TACO1, TADA2A, TAF15, TANC2, TAOK1, TAX1BP3, TBC1D16, TBC1D26, TBC1D28, TBC1D3, TBC1D3B, TBC1D3C, TBC1D3G, TBC1D3H, TBCD, TBKBP1, TBX2, TBX21, TBX4, TCAP, TEFM, TEKT1, TEKT3, TEPSIN, TEX14, TEX19, TEX2, THRA, TIMM22, TIMP2, TK1, TLCD1, TLCD2, TLCD3A, TLK2, TM4SF5, TMC6, TMC8, TMEM100, TMEM101, TMEM102, TMEM106A, TMEM107, TMEM11, TMEM132E, TMEM220, TMEM235, TMEM238L, TMEM256, TMEM88, TMEM92, TMEM94, TMEM95, TMEM97, TMEM98, TMIGD1, TMUB2, TNFAIP1, TNFRSF13B, TNFSF12, TNFSF12-TNFSF13, TNFSF13, TNK1, TNRC6C, TNS4, TOB1, TOM1L1, TOM1L2, TOP2A, TOP3A, TP53, TP53I13, TRAF4, TRAPPC1, TRARG1, TRIM16, TRIM25, TRIM37, TRIM47, TRIM65, TRPV1, TRPV2, TRPV3, TSEN54, TSPAN10, TSPOAP1, TSR1, TTC19, TTLL6, TTYH2, TUBD1, TUBG1, TUBG2, TVP23B, TVP23C, TVP23C-CDRT4, TXNDC17, UBALD2, UBB, UBE2G1, UBE2O, UBE2Z, UBTF, ULK2, UNC119, UNC13D, UNC45B, UNK, USH1G, USP22, USP32, USP36, USP43, USP6, UTP18, UTP6, UTS2R, VAMP2, VAT1, VCF1, VEZF1, VMA12, VMO1, VMP1, VPS25, VPS53, VTN, WBP2, WDR45B, WDR81, WFIKKN2, WIPF2, WIPI1, WNK4, WNT3, WNT9B, WRAP53, WSB1, WSCD1, XAF1, XYLT2, YBX2, YPEL2, YWHAE, ZACN, ZBTB4, ZFP3, ZMYND15, ZNF18, ZNF207, ZNF232, ZNF286A, ZNF287, ZNF385C, ZNF594, ZNF624, ZNF652, ZNF750, ZNF830, ZNHIT3, ZPBP2, ZSWIM7, ZZEF1

Column: 42003_2023_4683_MOESM7_ESM.xls-Chr18-f_Gene_ID
Caption: for those involved in neurodevelopment and neurodevelopmental and neurological disease (Fig. 1f, Supplementary Data **4**)  Supplementary Data 4
Genes (34): ACAA2, ALPK2, ANKRD30B, APCDD1, ARHGAP28, ATP9B, CCDC178, CDH19, CEP192, COLEC12, DYM, EMILIN2, ESCO1, GRP, LAMA1, LIPG, MAPK4, MBP, MC2R, MEX3C, MPPE1, PIEZO2, PRELID3A, PTPN2, ROCK1, RPRD1A, RTTN, SEH1L, SKA1, SMAD4, STARD6, TRAPPC8, TWSG1, VPS4B

Column: 42003_2023_4683_MOESM7_ESM.xls-Chr18-l_Gene_ID
Caption: for those involved in neurodevelopment and neurodevelopmental and neurological disease (Fig. 1f, Supplementary Data **4**)  Supplementary Data 4
Genes (35): ACAA2, ARHGAP28, ASXL3, ATP9B, C18orf32, C18orf54, CDH7, CEP192, CETN1, CIDEA, DSEL, DYM, GALR1, GREB1L, IMPA2, LPIN2, LRRC30, MALT1, MAPK4, MEX3C, MRO, MYOM1, NAPG, NDUFV2, RALBP1, RAX, RNF125, RTTN, SEH1L, SERPINB5, SLC39A6, SMAD2, SNRPD1, SPIRE1, ZNF519

Column: 42003_2023_4683_MOESM7_ESM.xls-18-hg19_kgXref_geneSymbol
Caption: for those involved in neurodevelopment and neurodevelopmental and neurological disease (Fig. 1f, Supplementary Data **4**)  Supplementary Data 4
Genes (259): ABHD3, ACAA2, ADCYAP1, ADNP2, AFG3L2, AKAIN1, ALPK2, ANKRD12, ANKRD29, ANKRD30B, ANKRD62, APCDD1, AQP4, ARHGAP28, ARK2C, ARK2N, ASXL3, ATP5F1A, ATP8B1, ATP9B, B4GALT6, BCL2, BOD1L2, C18orf21, C18orf32, C18orf54, C18orf63, CABLES1, CABYR, CBLN2, CCBE1, CCDC102B, CCDC178, CCDC68, CD226, CDH19, CDH2, CDH20, CDH7, CELF4, CEP192, CEP76, CETN1, CFAP53, CHMP1B, CHST9, CIDEA, CLUL1, CNDP1, CNDP2, COLEC12, CPLX4, CTAGE1, CTDP1, CTIF, CXXC1, CYB5A, DCC, DIPK1C, DLGAP1, DOK6, DSC1, DSC2, DSC3, DSEL, DSG1, DSG2, DSG3, DSG4, DTNA, DUX4, DYM, DYNAP, ELAC1, ELOA2, ELP2, EMILIN2, ENOSF1, EPB41L3, EPG5, ESCO1, FBXO15, FECH, FHOD3, GALNT1, GALR1, GAREM1, GATA6, GNAL, GREB1L, GRP, HAUS1, HDHD2, HMSD, HRH4, HSBP1L1, IER3IP1, IMPA2, IMPACT, INO80C, KATNAL2, KCNG2, KCTD1, KDSR, KIAA1328, KLHL14, L3MBTL4, LAMA1, LAMA3, LDLRAD4, LIPG, LMAN1, LOXHD1, LPIN2, LRRC30, MALT1, MAPK4, MAPRE2, MBD1, MBD2, MBP, MC2R, MC4R, MC5R, ME2, MEP1B, METTL4, MEX3C, MIB1, MIMS1, MOCOS, MPPE1, MRO, MTCL1, MYL12A, MYL12B, MYO5B, MYOM1, NAPG, NARS1, NDC80, NDUFV2, NEDD4L, NETO1, NFATC1, NOL4, NPC1, ONECUT2, OSBPL1A, PARD6G, PHLPP1, PIAS2, PIEZO2, PIGN, PIK3C3, PMAIP1, POLI, POTEC, PPP4R1, PRELID3A, PSMA8, PSMG2, PSTPIP2, PTGR3, PTPN2, PTPRM, RAB12, RAB27B, RAB31, RALBP1, RAX, RBBP8, RBFA, RELCH, RIOK3, RIT2, RMC1, RNF125, RNF138, RNF152, RNMT, ROCK1, RPL17, RPL17-C18orf32, RPRD1A, RTTN, SALL3, SEC11C, SEH1L, SERPINB10, SERPINB11, SERPINB12, SERPINB13, SERPINB2, SERPINB3, SERPINB4, SERPINB5, SERPINB7, SERPINB8, SETBP1, SIGLEC15, SKA1, SKOR2, SLC14A1, SLC14A2, SLC25A52, SLC35D4, SLC39A6, SLC66A2, SMAD2, SMAD4, SMAD7, SMCHD1, SMIM21, SNRPD1, SOCS6, SPIRE1, SS18, ST8SIA3, ST8SIA5, STARD6, SYT4, TAF4B, TCF4, TGIF1, THOC1, TIMM21, TMEM200C, TMX3, TNFRSF11A, TPGS2, TRAPPC8, TSHZ1, TTC39C, TTR, TUBB6, TWSG1, TXNDC2, TXNL1, TXNL4A, TYMS, USP14, VAPA, VPS4B, WDR7, YES1, ZBTB14, ZBTB7C, ZCCHC2, ZNF236, ZNF24, ZNF396, ZNF397, ZNF407, ZNF516, ZNF519, ZNF521, ZNF532, ZSCAN30

Column: 42003_2023_4683_MOESM7_ESM.xls-Chr19-f_Gene_ID
Caption: for those involved in neurodevelopment and neurodevelopmental and neurological disease (Fig. 1f, Supplementary Data **4**)  Supplementary Data 4
Genes (70): ACER1, AKAP8, ANGPTL8, APOC1, ARHGAP35, ARRDC2, CATSPERG, CCNE1, CEACAM6, CEACAM8, CYP2A13, EFNA2, EGLN2, FBXO27, HNRNPL, KCTD15, LGALS4, LGALS7B, LONP1, LRRC4B, LTBP4, NCR1, NLRP2, OR2Z1, PDE4A, PLEKHA4, POLD1, REEP6, RPS9, SIPA1L3, SLC5A5, URI1, VN1R4, WDR62, XRCC1, ZNF180, ZNF226, ZNF257, ZNF260, ZNF28, ZNF320, ZNF329, ZNF331, ZNF429, ZNF43, ZNF430, ZNF431, ZNF442, ZNF486, ZNF492, ZNF493, ZNF552, ZNF560, ZNF562, ZNF611, ZNF614, ZNF665, ZNF682, ZNF701, ZNF709, ZNF729, ZNF730, ZNF772, ZNF780A, ZNF791, ZNF83, ZNF85, ZNF90, ZNF91, ZNF99

Column: 42003_2023_4683_MOESM7_ESM.xls-Chr19-l_Gene_ID
Caption: for those involved in neurodevelopment and neurodevelopmental and neurological disease (Fig. 1f, Supplementary Data **4**)  Supplementary Data 4
Genes (76): ACP7, ADAMTSL5, AKAP8L, ARRDC2, CATSPERD, CCDC124, CEACAM20, CEACAM21, CEACAM3, CLPP, CYP2B6, CYP2F1, CYP2S1, ECH1, GIPR, GP6, IZUMO2, KEAP1, LGALS4, LILRB3, LSM14A, MAN2B1, MAP3K10, NLRP7, NPAS1, NUMBL, OVOL3, PIAS4, PINLYP, POLD1, PPP1R15A, PSG3, PSMD8, RAB3D, RINL, TNFSF9, TSPAN16, URI1, YJU2B, ZNF100, ZNF208, ZNF227, ZNF260, ZNF274, ZNF30, ZNF350, ZNF419, ZNF426, ZNF43, ZNF430, ZNF432, ZNF468, ZNF486, ZNF506, ZNF529, ZNF558, ZNF564, ZNF584, ZNF587B, ZNF600, ZNF607, ZNF611, ZNF675, ZNF676, ZNF677, ZNF708, ZNF714, ZNF724, ZNF728, ZNF737, ZNF790, ZNF799, ZNF823, ZNF90, ZNF98, ZNF99

Column: 42003_2023_4683_MOESM7_ESM.xls-19-hg19_kgXref_geneSymbol
Caption: for those involved in neurodevelopment and neurodevelopmental and neurological disease (Fig. 1f, Supplementary Data **4**)  Supplementary Data 4
Genes (1359): A1BG, ABCA7, ABHD17A, ABHD8, ACER1, ACP4, ACP5, ACP7, ACSBG2, ACTL9, ACTMAP, ACTN4, ADAMTS10, ADAMTSL5, ADAT3, ADGRE1, ADGRE2, ADGRE3, ADGRL1, ADM5, AKAP8, AKAP8L, AKT1S1, AKT2, ALDH16A1, ALKBH6, ALKBH7, AMH, ANGPTL4, ANGPTL6, ANGPTL8, ANKLE1, ANKRD24, ANKRD27, ANO8, AP1M1, AP1M2, AP2A1, AP2S1, AP3D1, APBA3, APC2, APLP1, APOC1, APOC2, APOE, ARHGAP33, ARHGAP35, ARHGAP45, ARHGEF1, ARHGEF18, ARID3A, ARMC6, ARRDC2, ARRDC5, ASF1B, ASPDH, ATCAY, ATF5, ATG4D, ATP13A1, ATP1A3, ATP4A, ATP5F1D, ATP8B3, AURKC, AXL, AZU1, B3GNT3, B3GNT8, B9D2, BABAM1, BAX, BBC3, BCAM, BCAT2, BCKDHA, BCL2L12, BCL3, BEST2, BICRA, BLOC1S3, BLVRB, BORCS8, BORCS8-MEF2B, BRD4, BRME1, BRSK1, BSG, BSPH1, BST2, BTBD2, C19orf12, C19orf18, C19orf25, C19orf33, C19orf38, C19orf44, C19orf47, C19orf53, C19orf67, C19orf73, C19orf81, C2CD4C, C3, C5AR1, C5AR2, CA11, CABP5, CACNA1A, CACNG6, CACNG7, CACNG8, CACTIN, CADM4, CALM3, CALR, CALR3, CAMSAP3, CAPN12, CAPNS1, CAPS, CARD8, CARM1, CASP14, CATSPERD, CATSPERG, CBARP, CBLC, CC2D1A, CCDC106, CCDC124, CCDC159, CCDC61, CCDC8, CCDC9, CCDC97, CCL25, CCNE1, CCNP, CD177, CD209, CD22, CD320, CD33, CD37, CD70, CD79A, CDC34, CDC37, CDC42EP5, CDKN2D, CEACAM1, CEACAM16, CEACAM18, CEACAM19, CEACAM20, CEACAM21, CEACAM3, CEACAM4, CEACAM5, CEACAM6, CEACAM7, CEACAM8, CEBPA, CEBPG, CELF5, CEP89, CERS1, CERS4, CFD, CGB1, CGB2, CGB5, CGB7, CGB8, CHAF1A, CHERP, CHMP2A, CHST8, CIB3, CIC, CILP2, CIMAP1D, CIRBP, CKM, CLASRP, CLC, CLDND2, CLEC11A, CLEC17A, CLEC4G, CLEC4M, CLIP3, CLPP, CLPTM1, CNFN, CNN1, CNN2, CNOT3, COL5A3, COLGALT1, COMP, COPE, COQ8B, COX6B1, COX6B2, COX7A1, CPAMD8, CPT1C, CRB3, CREB3L3, CRLF1, CRTC1, CRX, CSNK1G2, CTU1, CTXN1, CXCL17, CYP2A13, CYP2A6, CYP2A7, CYP2B6, CYP2F1, CYP2S1, CYP4F11, CYP4F12, CYP4F2, CYP4F22, CYP4F3, CYP4F8, CYTH2, DACT3, DAND5, DAPK3, DAZAP1, DBP, DCAF15, DDA1, DDX39A, DDX49, DEDD2, DENND1C, DHDH, DHPS, DHX34, DIRAS1, DKKL1, DLL3, DMAC2, DMKN, DMPK, DMRTC2, DMWD, DNAAF3, DNAJB1, DNASE2, DNM2, DNMT1, DOCK6, DOHH, DOT1L, DPF1, DPP9, DPRX, DPY19L3, DUS3L, DUXA, DYRK1B, EBI3, ECH1, ECSIT, EEF2, EFNA2, EGLN2, EHD2, EID2, EID2B, EIF3G, EIF3K, ELANE, ELAVL1, ELAVL3, ELL, ELOF1, ELSPBP1, EMC10, EML2, EMP3, EPHX3, EPN1, EPOR, EPS15L1, EPS8L1, ERCC1, ERCC2, ERF, ERICH4, ERVV-1, ERVV-2, ETFB, ETHE1, ETV2, EVI5L, EXOC3L2, EXOSC5, F2RL3, FAAP24, FAM174C, FAM187B, FAM32A, FARSA, FBL, FBN3, FBXL12, FBXO17, FBXO27, FBXO46, FBXW9, FCAR, FCER2, FCGBP, FCGRT, FCHO1, FDX2, FEM1A, FFAR1, FFAR2, FFAR3, FGF21, FGF22, FIZ1, FKBP8, FKRP, FLT3LG, FOSB, FOXA3, FPR1, FPR2, FPR3, FSD1, FSTL3, FTL, FUT1, FUT2, FUT3, FUT5, FUT6, FUZ, FXYD1, FXYD3, FXYD5, FXYD7, FZR1, GADD45B, GADD45GIP1, GALP, GAMT, GAPDHS, GARIN5A, GARIN5B, GARRE1, GATAD2A, GCDH, GDF1, GDF15, GEMIN7, GET3, GGN, GIPC1, GIPC3, GIPR, GMFG, GMIP, GNA11, GNA15, GNG7, GNG8, GP6, GPATCH1, GPI, GPR108, GPR32, GPR4, GPX4, GRAMD1A, GRIK5, GRIN2D, GRIN3B, GRWD1, GSK3A, GTF2F1, GTPBP3, GYS1, GZMM, HACL2, HAMP, HAPLN4, HAS1, HAUS5, HAUS8, HCN2, HCST, HDGFL2, HIF3A, HIPK4, HMG20B, HNRNPL, HNRNPM, HNRNPUL1, HOMER3, HOOK2, HPN, HRC, HSD11B1L, HSD17B14, HSH2D, HSPB6, HSPBP1, ICAM1, ICAM3, ICAM4, ICAM5, IER2, IFI30, IFNL1, IFNL2, IFNL3, IFNL4, IGFL1, IGFL2, IGFL3, IGFL4, IGFLR1, IGLON5, IGSF23, IL11, IL12RB1, IL27RA, IL4I1, ILF3, INAFM1, INSL3, INSR, IQCN, IRF2BP1, IRF3, IRGC, IRGQ, ISOC2, ISYNA1, ITPKC, IZUMO1, IZUMO2, IZUMO4, JAK3, JOSD2, JSRP1, JUNB, JUND, KANK2, KANK3, KASH5, KCNA7, KCNC3, KCNJ14, KCNK6, KCNN1, KCNN4, KCTD15, KDELR1, KDM4B, KEAP1, KHSRP, KIR2DL1, KIR2DL3, KIR2DL4, KIR2DS4, KIR3DL1, KIR3DL2, KIR3DL3, KIRREL2, KISS1R, KLC3, KLF1, KLF16, KLF2, KLHL26, KLK1, KLK10, KLK11, KLK12, KLK13, KLK14, KLK15, KLK2, KLK3, KLK4, KLK5, KLK6, KLK7, KLK8, KLK9, KMT2B, KMT5C, KPTN, KRI1, KRTDAP, KXD1, LAIR1, LAIR2, LDLR, LENG1, LENG8, LENG9, LEUTX, LGALS13, LGALS14, LGALS16, LGALS4, LGALS7, LGALS7B, LGI4, LHB, LIG1, LILRA1, LILRA2, LILRA3, LILRA4, LILRA5, LILRA6, LILRB1, LILRB2, LILRB3, LILRB4, LILRB5, LIM2, LIN37, LIN7B, LINGO3, LIPE, LMNB2, LMTK3, LONP1, LPAR2, LRFN1, LRFN3, LRG1, LRP3, LRRC25, LRRC4B, LRRC8E, LSM14A, LSM4, LSM7, LSR, LTBP4, LYL1, LYPD3, LYPD4, LYPD5, MADCAM1, MAG, MAMSTR, MAN2B1, MAP1S, MAP2K2, MAP2K7, MAP3K10, MAP4K1, MARK4, MAST1, MAST3, MATK, MAU2, MBD3, MBD3L1, MBD3L2, MBD3L3, MBD3L4, MBD3L5, MBOAT7, MCEMP1, MCOLN1, MED16, MED25, MED26, MED29, MEF2B, MEGF8, MEIS3, MEX3D, MFSD12, MIA, MICOS13, MIDN, MIER2, MISP, MKNK2, MLLT1, MOB3A, MPND, MPV17L2, MRI1, MRPL34, MRPL4, MRPL54, MRPS12, MUC16, MVB12A, MYADM, MYBPC2, MYDGF, MYH14, MYO1F, MYO9B, MYPOP, MZF1, NACC1, NANOS2, NANOS3, NAPA, NAPSA, NAT14, NCAN, NCCRP1, NCLN, NCR1, NDUFA11, NDUFA13, NDUFA3, NDUFA7, NDUFB7, NDUFS7, NECTIN2, NFIC, NFIX, NFKBIB, NFKBID, NIBAN3, NKG7, NKPD1, NLRP11, NLRP12, NLRP13, NLRP2, NLRP4, NLRP5, NLRP7, NLRP8, NLRP9, NMRK2, NOP53, NOSIP, NOTCH3, NOVA2, NPAS1, NPHS1, NR1H2, NR2C2AP, NR2F6, NRTN, NTF4, NTN5, NUCB1, NUDT19, NUMBL, NUP62, NWD1, NXNL1, OAZ1, OCEL1, ODAD1, ODAD3, OLFM2, ONECUT3, OPA3, OR10H1, OR10H2, OR10H3, OR10H4, OR10H5, OR1I1, OR1M1, OR2Z1, OR4F17, OR7A10, OR7A17, OR7A5, OR7C1, OR7C2, OR7D2, OR7D4, OR7E24, OR7G1, OR7G2, OR7G3, OSCAR, OVOL3, P2RY11, PAF1, PAFAH1B3, PAK4, PALM, PALM3, PBX4, PCP2, PCSK4, PDCD2L, PDCD5, PDE4A, PDE4C, PEAK3, PEG3, PEPD, PET100, PEX11G, PGLS, PGLYRP1, PGLYRP2, PGPEP1, PHLDB3, PIAS4, PIH1D1, PIK3R2, PIN1, PINLYP, PIP5K1C, PKN1, PLA2G4C, PLAUR, PLD3, PLEKHA4, PLEKHF1, PLEKHG2, PLEKHJ1, PLIN3, PLIN4, PLIN5, PLK5, PLPP2, PLPPR2, PLPPR3, PLVAP, PNKP, PNMA8A, PNMA8B, PNPLA6, PODNL1, POLD1, POLR1G, POLR2E, POLR2I, POLRMT, POP4, POU2F2, PPAN, PPAN-P2RY11, PPFIA3, PPM1N, PPP1R12C, PPP1R13L, PPP1R14A, PPP1R15A, PPP1R37, PPP2R1A, PPP5C, PPP6R1, PRAM1, PRDX2, PRKACA, PRKCG, PRKCSH, PRKD2, PRMT1, PRODH2, PROSER3, PRPF31, PRR12, PRR19, PRR22, PRRG2, PRSS57, PRTN3, PRX, PSENEN, PSG1, PSG11, PSG2, PSG3, PSG4, PSG5, PSG6, PSG7, PSG8, PSG9, PSMC4, PSMD8, PSPN, PTBP1, PTGER1, PTGIR, PTH2, PTOV1, PTPRH, PTPRS, PVR, QPCTL, QTRT1, R3HDM4, RAB11B, RAB3A, RAB3D, RAB4B, RAB8A, RABAC1, RAD23A, RANBP3, RASAL3, RASGRP4, RASIP1, RAVER1, RAX2, RBM42, RCN3, RDH13, RDH8, REEP6, RELB, RETN, REX1BD, REXO1, RFPL4A, RFPL4AL1, RFX1, RFX2, RFXANK, RGL3, RGS9BP, RHPN2, RINL, RLN3, RNASEH2A, RNF126, RPL13A, RPL18, RPL18A, RPL28, RPL36, RPS11, RPS15, RPS16, RPS19, RPS28, RPS5, RPS9, RPSA2, RRAS, RSPH6A, RTBDN, RTN2, RUVBL2, RYR1, S1PR2, S1PR4, S1PR5, SACK1E, SAE1, SAFB, SAFB2, SAMD1, SAMD4B, SARS2, SAXO5, SBK2, SBK3, SBNO2, SBSN, SCAF1, SCAMP4, SCGB2B2, SCN1B, SDHAF1, SELENOV, SELENOW, SEMA6B, SERTAD1, SERTAD3, SF3A2, SGTA, SH2D3A, SH3GL1, SHANK1, SHC2, SHD, SHFL, SHISA7, SHKBP1, SIGLEC10, SIGLEC11, SIGLEC12, SIGLEC14, SIGLEC16, SIGLEC5, SIGLEC6, SIGLEC7, SIGLEC8, SIGLEC9, SIGLECL1, SIN3B, SIPA1L3, SIRT2, SIRT6, SIX5, SLC17A7, SLC1A5, SLC1A6, SLC25A23, SLC25A41, SLC25A42, SLC27A1, SLC27A5, SLC35E1, SLC39A3, SLC44A2, SLC5A5, SLC6A16, SLC7A10, SLC7A9, SLC8A2, SMARCA4, SMG9, SMIM17, SMIM24, SMIM7, SNAPC2, SNRNP70, SNRPA, SNRPD2, SPACA4, SPACA6, SPC24, SPHK2, SPIB, SPINT2, SPMAP2, SPPL2B, SPRED3, SPTBN4, SRRM5, SSBP4, SSC5D, STAP2, STK11, STRN4, STX10, STXBP2, SUGP1, SUGP2, SULT2A1, SULT2B1, SUPT5H, SWSAP1, SYCE2, SYCN, SYDE1, SYMPK, SYNE4, SYNGR4, SYT3, SYT5, TARM1, TBC1D17, TBCB, TBXA2R, TCF3, TDRD12, TEAD2, TECR, TEKTIP1, TEKTL1, TEX101, TFPT, TGFB1, TGFBR3L, THAP8, THOP1, TICAM1, TIMM13, TIMM29, TIMM44, TIMM50, TINCR, TIPE1, TJP3, TLE2, TLE5, TLE6, TM6SF2, TMC4, TMED1, TMEM143, TMEM145, TMEM147, TMEM150B, TMEM160, TMEM161A, TMEM190, TMEM205, TMEM221, TMEM238, TMEM259, TMEM38A, TMEM59L, TMEM86B, TMEM91, TMIGD2, TMPRSS9, TNFSF14, TNFSF9, TNNI3, TNNT1, TNPO2, TOMM40, TPGS1, TPM4, TPRX1, TRAPPC5, TRAPPC6A, TRIM28, TRIP10, TRIR, TRMT1, TRPM4, TSEN34, TSHZ3, TSKS, TSLIG3C, TSPAN16, TSSK6, TTC9B, TTYH1, TUBB4A, TULP2, TYK2, TYROBP, U2AF1L4, U2AF2, UBA2, UBA52, UBE2M, UBE2S, UBL5, UBXN6, UHRF1, UNC13A, UPF1, UPK1A, UQCR11, UQCRFS1, URI1, USE1, USF2, USHBP1, USP29, VASP, VAV1, VMAC, VN1R1, VN1R2, VN1R4, VRK3, VSIG10L, VSTM1, VSTM2B, WDR18, WDR62, WDR83, WDR83OS, WDR87, WDR88, WIZ, WTIP, XAB2, XRCC1, YIF1B, YIPF2, YJEFN3, YJU2, YJU2B, ZBTB32, ZBTB45, ZBTB7A, ZC3H4, ZFP14, ZFP28, ZFP30, ZFP36, ZFP82, ZFR2, ZGLP1, ZIK1, ZIM2, ZIM3, ZNF100, ZNF101, ZNF112, ZNF114, ZNF121, ZNF132, ZNF134, ZNF135, ZNF136, ZNF14, ZNF146, ZNF154, ZNF155, ZNF160, ZNF17, ZNF175, ZNF177, ZNF180, ZNF181, ZNF20, ZNF208, ZNF211, ZNF221, ZNF222, ZNF223, ZNF224, ZNF225, ZNF226, ZNF227, ZNF229, ZNF230, ZNF233, ZNF234, ZNF235, ZNF253, ZNF254, ZNF256, ZNF257, ZNF260, ZNF264, ZNF266, ZNF274, ZNF28, ZNF283, ZNF284, ZNF285, ZNF296, ZNF30, ZNF302, ZNF304, ZNF317, ZNF320, ZNF324, ZNF324B, ZNF329, ZNF331, ZNF333, ZNF345, ZNF347, ZNF350, ZNF358, ZNF382, ZNF383, ZNF404, ZNF414, ZNF415, ZNF416, ZNF417, ZNF418, ZNF419, ZNF420, ZNF426, ZNF428, ZNF429, ZNF43, ZNF430, ZNF431, ZNF432, ZNF433, ZNF439, ZNF44, ZNF440, ZNF441, ZNF442, ZNF443, ZNF444, ZNF446, ZNF45, ZNF460, ZNF461, ZNF468, ZNF470, ZNF471, ZNF473, ZNF480, ZNF486, ZNF490, ZNF491, ZNF492, ZNF493, ZNF497, ZNF506, ZNF507, ZNF524, ZNF525, ZNF526, ZNF527, ZNF528, ZNF529, ZNF530, ZNF534, ZNF536, ZNF540, ZNF541, ZNF543, ZNF544, ZNF546, ZNF547, ZNF548, ZNF549, ZNF550, ZNF551, ZNF552, ZNF554, ZNF555, ZNF556, ZNF557, ZNF558, ZNF559, ZNF559-ZNF177, ZNF560, ZNF561, ZNF562, ZNF563, ZNF564, ZNF565, ZNF566, ZNF567, ZNF568, ZNF569, ZNF57, ZNF570, ZNF571, ZNF573, ZNF574, ZNF575, ZNF576, ZNF577, ZNF578, ZNF579, ZNF580, ZNF581, ZNF582, ZNF583, ZNF584, ZNF585A, ZNF585B, ZNF586, ZNF587, ZNF587B, ZNF599, ZNF600, ZNF606, ZNF607, ZNF610, ZNF611, ZNF613, ZNF614, ZNF615, ZNF616, ZNF625, ZNF626, ZNF627, ZNF628, ZNF649, ZNF653, ZNF66, ZNF665, ZNF667, ZNF671, ZNF675, ZNF676, ZNF677, ZNF681, ZNF682, ZNF69, ZNF699, ZNF700, ZNF701, ZNF708, ZNF709, ZNF71, ZNF714, ZNF724, ZNF726, ZNF728, ZNF729, ZNF730, ZNF737, ZNF738, ZNF749, ZNF761, ZNF763, ZNF765, ZNF766, ZNF77, ZNF772, ZNF773, ZNF776, ZNF780A, ZNF780B, ZNF784, ZNF787, ZNF790, ZNF791, ZNF792, ZNF793, ZNF799, ZNF8, ZNF805, ZNF808, ZNF813, ZNF814, ZNF816, ZNF816-ZNF321P, ZNF823, ZNF829, ZNF83, ZNF835, ZNF836, ZNF837, ZNF841, ZNF844, ZNF845, ZNF846, ZNF85, ZNF850, ZNF865, ZNF875, ZNF878, ZNF880, ZNF90, ZNF91, ZNF93, ZNF98, ZNF99, ZNRF4, ZSCAN1, ZSCAN18, ZSCAN22, ZSCAN4, ZSCAN5A, ZSCAN5B, ZSWIM4, ZSWIM9

Column: 42003_2023_4683_MOESM7_ESM.xls-Chr20-f_Gene_ID
Caption: for those involved in neurodevelopment and neurodevelopmental and neurological disease (Fig. 1f, Supplementary Data **4**)  Supplementary Data 4
Genes (50): ABHD12, ARFGEF2, BANF2, BPIFA2, CBFA2T2, CDH4, CDK5RAP1, CHD6, CNBD2, COMMD7, CTNNBL1, DEFB124, E2F1, EDEM2, EIF2S2, ESF1, GPCPD1, IFT52, LBP, MACROD2, MGME1, MROH8, MRPS26, MYBL2, NINL, NNAT, PFDN4, PIGU, PLCB1, PLCB4, PTPRA, RALGAPB, RBBP9, RBL1, RNF24, SAMHD1, SLC23A2, SNAI1, SNAP25, SPATA2, SYNDIG1, TASP1, TM9SF4, TMEM239, TOX2, UBOX5, VAPB, WFDC10A, ZMYND8, ZNF217

Column: 42003_2023_4683_MOESM7_ESM.xls-Chr20-l_Gene_ID
Caption: for those involved in neurodevelopment and neurodevelopmental and neurological disease (Fig. 1f, Supplementary Data **4**)  Supplementary Data 4
Genes (48): ADIG, APCDD1L, ARFGEF2, ASIP, ATRN, BPIFA2, BTBD3, CBFA2T2, CST7, CTNNBL1, DEFB115, DEFB123, DNMT3B, DOK5, DYNLRB1, ESF1, FASTKD5, GINS1, GNRH2, GTSF1L, KIF16B, LAMP5, MACROD2, MKKS, MROH8, MYBL2, NANP, NCOA3, NDUFAF5, OXT, PCED1A, PLCB1, PROCR, PXMP4, RALGAPB, RBL1, REM1, RNF114, RPN2, SEC23B, SHLD1, SNTA1, SRSF6, TMEM230, TP53INP2, WFDC11, ZMYND8, ZNF133

Column: 42003_2023_4683_MOESM7_ESM.xls-20-hg19_kgXref_geneSymbol
Caption: for those involved in neurodevelopment and neurodevelopmental and neurological disease (Fig. 1f, Supplementary Data **4**)  Supplementary Data 4
Genes (521): AAR2, ABHD12, ABHD16B, ACOT8, ACSS1, ACSS2, ACTL10, ACTR5, ADA, ADAM33, ADIG, ADISSP, ADNP, ADRA1D, ADRM1, AHCY, ANGPT4, ANKEF1, AP5S1, APCDD1L, APMAP, ARFGAP1, ARFGEF2, ARFRP1, ARHGAP40, ASIP, ASXL1, ATP5F1E, ATP9A, ATRN, AURKA, AVP, B4GALT5, BANF2, BCAS1, BCAS4, BCL2L1, BFSP1, BHLHE23, BIRC7, BLCAP, BMP2, BMP7, BPI, BPIFA1, BPIFA2, BPIFA3, BPIFB1, BPIFB2, BPIFB3, BPIFB4, BPIFB6, BTBD3, C20orf141, C20orf144, C20orf173, C20orf202, C20orf203, C20orf204, C20orf96, CABLES2, CASS4, CBFA2T2, CBLN4, CCM2L, CCN5, CD40, CD93, CDC25B, CDH22, CDH26, CDH4, CDK5RAP1, CDS2, CEBPB, CENPB, CEP250, CFAP61, CHD6, CHGB, CHMP4B, CHRNA4, CIMIP1, CNBD2, COL20A1, COL9A3, COMMD7, COX4I2, CPNE1, CPXM1, CRLS1, CRNKL1, CSE1L, CSNK2A1, CST1, CST11, CST2, CST3, CST4, CST5, CST7, CST8, CST9, CST9L, CSTF1, CSTL1, CTCFL, CTNNBL1, CTSA, CTSZ, CYP24A1, DBNDD2, DDRGK1, DDX27, DEFB115, DEFB116, DEFB118, DEFB119, DEFB121, DEFB123, DEFB124, DEFB125, DEFB126, DEFB127, DEFB128, DEFB129, DEFB132, DHX35, DIDO1, DLGAP4, DNAAF9, DNAJC5, DNMT3B, DNTTIP1, DOK5, DPM1, DSN1, DSTN, DTD1, DUSP15, DYNLRB1, DZANK1, E2F1, EBF4, EDEM2, EDN3, EEF1A2, EIF2S2, EIF6, ELMO2, EMILIN3, ENTPD6, EPB41L1, EPPIN, EPPIN-WFDC6, ERGIC3, ESF1, EYA2, FAM110A, FAM209A, FAM209B, FAM217B, FASTKD5, FERMT1, FITM2, FKBP1A, FLRT3, FNDC11, FOXA2, FOXS1, GATA5, GCNT7, GDAP1L1, GDF5, GFRA4, GGT7, GGTLC1, GHRH, GID8, GINS1, GMEB2, GNAS, GNRH2, GPCPD1, GSS, GTSF1L, GZF1, HAO1, HCK, HELZ2, HM13, HNF4A, HRH3, HSPA12B, ID1, IDH3B, IFT52, INSM1, ISM1, ITCH, ITPA, JAG1, JPH2, KCNB1, KCNG1, KCNK15, KCNQ2, KCNS1, KIAA1755, KIF16B, KIF3B, KIZ, L3MBTL1, LAMA5, LAMP5, LBP, LIME1, LKAAEAR1, LPIN3, LRRN4, LSM14B, LZTS3, MACROD2, MAFB, MANBAL, MAP1LC3A, MAPRE1, MATN4, MAVS, MC3R, MCM8, MCTS2, MGME1, MIMS2, MKKS, MMP24, MMP24OS, MMP9, MOCS3, MRGBP, MROH8, MRPS26, MTCL2, MTG2, MYBL2, MYH7B, MYL9, MYLK2, MYT1, NAA20, NANP, NAPB, NCOA3, NCOA5, NCOA6, NDRG3, NDUFAF5, NECAB3, NELFCD, NEURL2, NFATC2, NFS1, NINL, NKAIN4, NKX2-2, NKX2-4, NNAT, NOL4L, NOP56, NPBWR2, NPEPL1, NRSN2, NSFL1C, NTSR1, NXT1, OCSTAMP, OGFR, OPRL1, OSBPL2, OSER1, OTOR, OVOL2, OXT, PABPC1L, PAK5, PANK2, PARD6B, PAX1, PCED1A, PCIF1, PCK1, PCMTD2, PCNA, PCSK2, PDRG1, PDYN, PEDS1, PEDS1-UBE2V1, PET117, PFDN4, PHACTR3, PHF20, PI3, PIGT, PIGU, PKIG, PLAGL2, PLCB1, PLCB4, PLCG1, PLTP, PMEPA1, POFUT1, POLR3F, PPDPF, PPP1R16B, PPP1R3D, PRELID3B, PREX1, PRND, PRNP, PROCR, PROKR2, PRPF6, PSMA7, PSMF1, PTGIS, PTK6, PTPN1, PTPRA, PTPRT, PXMP4, PYGB, R3HDML, RAB22A, RAB5IF, RAD21L1, RAE1, RALGAPA2, RALGAPB, RALY, RASSF2, RBBP8NL, RBBP9, RBCK1, RBL1, RBM12, RBM38, RBM39, RBPJL, REM1, RGS19, RIMS4, RIN2, RIPOR3, RNF114, RNF24, ROMO1, RPN2, RPRD1B, RPS21, RRBP1, RSPO4, RTEL1, RTF2, SACK1C, SACK1D, SALL4, SAMD10, SAMHD1, SCAND1, SCP2D1, SCRT2, SDC4, SDCBP2, SEC23B, SEL1L2, SEMG1, SEMG2, SERINC3, SGK2, SHLD1, SIGLEC1, SIRPA, SIRPB1, SIRPB2, SIRPD, SIRPG, SLA2, SLC12A5, SLC13A3, SLC17A9, SLC23A2, SLC24A3, SLC2A10, SLC2A4RG, SLC32A1, SLC35H1, SLC4A11, SLC52A3, SLC9A8, SLCO4A1, SLPI, SLX4IP, SMIM26, SMOX, SNAI1, SNAP25, SNPH, SNRPB, SNRPB2, SNTA1, SNX21, SNX5, SOX12, SOX18, SPAG4, SPATA2, SPATA25, SPEF1, SPINT3, SPINT4, SPO11, SPTLC3, SRC, SRMS, SRSF6, SRXN1, SS18L1, SSTR4, STAU1, STK35, STK4, STMN3, STX16, SULF2, SUN5, SYCP2, SYNDIG1, SYS1, TAF4, TASP1, TBC1D20, TCEA2, TCF15, TCFL5, TFAP2C, TGIF2, TGIF2-RAB5IF, TGM2, TGM3, TGM6, THBD, TLDC2, TM9SF4, TMC2, TMEM230, TMEM239, TMEM74B, TMX4, TNFRSF6B, TNNC2, TOMM34, TOP1, TOX2, TP53INP2, TP53RK, TP53TG5, TPD52L2, TPX2, TRIB3, TRMT6, TRPC4AP, TSHZ2, TTI1, TTLL9, TTPAL, TUBB1, UBE2C, UBE2V1, UBOX5, UCKL1, UQCC1, VAPB, VPS16, VSTM2L, VSX1, WFDC10A, WFDC10B, WFDC11, WFDC12, WFDC13, WFDC2, WFDC3, WFDC5, WFDC6, WFDC8, WFDC9, XKR7, XRN2, YTHDF1, YWHAB, ZBP1, ZBTB46, ZCCHC3, ZFP64, ZGPAT, ZHX3, ZMYND8, ZNF133, ZNF217, ZNF334, ZNF335, ZNF337, ZNF341, ZNF343, ZNF512B, ZNF831, ZNFX1, ZSWIM1, ZSWIM3
